Paper: PMC11543041
Gene lists read by software from the paper's tables and supplementary files (Rummagene). Names were converted to human gene symbols, whatever the organism studied; row order is not kept.

Column: tcr-13-10-5265-supplementary.pdf-1-Query
Genes (48): POLD4, SLC48A1, PCBD1, S100A16, S100A14, PHLDA3, NDUFC1, RRAS, ABHD11, IFITM3, KRTCAP2, S100A6, CYB5R1, SMIM29, UQCRB, EFNA1, SLC34A2, CYBA, GSTK1, SLPI, ZNF524, TMEM61, MRPL24, CLU, NMNAT2, LAMTOR2, CLTB, PLCD3, HAX1, C19orf33, VAMP8, SLC50A1, S100A11, DUSP23, RAPGEF3, S100A5, LRMDA, REEP5, LEMD1, KCNK15, GPX3, S100A13, TMEM219, CP, KLK6, PMVK, S100A4, RAB13

Column: tcr-13-10-5265-supplementary.pdf-2-Query
Genes (50): CDC25A, DNMT3A, TMEFF1, POLE, MSH6, SNRNP200, GFRA3, ZNF445, KIF7, XKR5, MYO1B, NCAPD2, NEMP1, TCEAL5, DPF1, CDK5R1, ADGRV1, KIF18B, ZCCHC18, BRIP1, CAVIN4, TRO, KDM2B, DPY19L2, OTUD3, TET3, SRSF12, MCAM, PLEKHG2, PLAGL1, RHOBTB1, HNF1A, TIMELESS, DENND2A, FANCC, PHC1, KIAA1549, EFS, RAPGEF4, MSI1, GCN1, PAQR9, SMO, ITPRIPL1, SLC25A53, NSD2, KLHL23, NINL, CBX2, PLCG1
